Paper: PMC4462182
Source: Rummagene, which extracts columns of genes from supplementary tables. Genes are given as human symbols even where the study used another organism, and not in the table's order.

Column: Supporting_Information.docx-0-Page
Caption: Supplementary data is available at FEMSEC online
Genes (5): RPS17, RPS18, RPS19, RPS25, RPS26
